Paper: PMC10891378 (part 2 of 2)
Gene lists read by software from the paper's tables and supplementary files (Rummagene). Names were converted to human gene symbols, whatever the organism studied; row order is not kept.

Column: tau-13-01-91-supplementary.pdf-78-RACK1
Genes (44): KCNK2 SOS2 PLOD2 CDK20 SSH1 OPLAH ATP5F1E FMO3 CCT6A ARF4 ESRRB PANK2 MAPK12 DNM2 SBF2 NFE2 KRIT1 COQ9 HMMR BCLAF1 POLB MAN1B1 C1orf54 AGGF1 LETM1 CDC20 AAAS RB1CC1 C9 PDE1A CDH11 ATPAF2 DTNB DSPP HTR7 PSMA7 SEMA3C TRPM8 HK2 AKAP12 ITLN1 AP3B1 LTB GRK6

Column: tau-13-01-91-supplementary.pdf-79-DMBT1
Genes (45): TUBA1B BCL3 TFDP3 GBA2 SERPINB9 BST2 APOD ITK ATRN SLC44A2 CERK ENPP6 GSTZ1 PHB1 GNS TNFRSF14 MRAP CRYAB NPR2 CASP4 TFPI2 VAMP7 SLC12A4 ITPA NR4A2 NLRX1 LTC4S NMI TAGLN IMPDH2 ANK1 COPS8 SETX RBMS2 ADCY9 C8B FUCA1 CEP63 CLEC4A USF2 TRIP12 RAB5A KIDINS220 SYT2 FCAR

Column: tau-13-01-91-supplementary.pdf-80-GABARAP
Genes (45): YWHAB ANAPC5 PSPH AGRP ACVR1 REV1 PEBP1 ALCAM RAC2 GLMN NOL3 CRLF1 FUNDC2 REL MARCKS PRSS23 LTBR GLE1 TAPBP RBBP7 SSB SLC51A PTPRA CALM1 ANTXR1 HYAL2 LFNG ST3GAL1 CYFIP2 CAD UGT1A7 TMIGD1 PRCP VAC14 TNFSF14 ZIC2 ARHGAP26 RIPK2 IL5RA HSPA1L SGCB GRIA4 MEOX1 TIE1 LGALS3BP

Column: tau-13-01-91-supplementary.pdf-81-ANXA6
Genes (44): TPT1 SLC29A2 FOXA1 SRSF1 ALDH6A1 DGAT1 SELENOP TMBIM6 IRAK4 ZNF354A RFC3 CEP135 DRD3 CARD11 MNDA STC2 PLA2G2D WNT7A TRAF3IP2 NAXD LAPTM4A LARP7 COX4I1 CBR1 NUPR1 TRPM2 CERS3 ITGA7 FXYD4 DHPS PRMT5 ALOX12B PYGB POMP TFF2 NFATC2 ALDH1L1 ADIPOR2 MYO9B WASL ADGRG1 GRK4 TRPM4 GABRG3

Column: tau-13-01-91-supplementary.pdf-82-PSMD12
Genes (44): SCP2 LRBA CLCN3 FGF19 RARRES2 ACER3 PSMB5 GATA6 H1-4 UQCRC2 TJP2 TXN2 DDX10 DST SLC7A5 PRR5 CEBPD PDIA4 NAALADL2 RPL7A MRC1 MAT1A PPP3CB TFPT PSMD4 QDPR IL17RC DISC1 CDC6 SERPINI1 MPDU1 PMPCA TRAF1 NIPAL4 ERAP2 CCDC22 HAPLN1 ADAMTS17 ATP2A3 PLAGL2 GGCX GPER1 PSMC4 PTMA

Column: tau-13-01-91-supplementary.pdf-83-NUCB2
Genes (43): UBR1 OAS1 GLRA1 PEG3 RSAD2 GSTM3 CTNND1 GCH1 PIGV ITGAE MCHR1 FMO5 CARTPT ACAT1 MLYCD PLCB4 ITGB6 GSTO2 ETV5 GPX2 MFF TOMM20 HPN PTPRN CUL4B CD244 GIP KRT10 HES7 PIPOX ALDH3A1 ADAMTS2 LATS1 ASAH2 CAVIN1 IL1R2 AARS2 DDR2 SERPINB4 BCAM PROX1 CPT1C RPL19

Column: tau-13-01-91-supplementary.pdf-84-GRK5
Genes (43): RYR3 H2AC20 NTF4 SSTR5 SRGN SSX2IP WNT16 EFTUD2 INPPL1 SESN2 PLEKHG5 SLC9A6 UNC119 UBE2N TRPC3 RXRB TTBK2 MCM2 NADK2 ATP6V1B2 TRPC4 CPT1B CSTB AHNAK HNRNPUL1 PPY SLC45A2 PAK1 ADRA1D SYNE2 USB1 BNIP3 MEPE POLI LARGE1 LMAN1 SLC6A17 UBE2D1 KHDRBS1 RNF113A PEMT NFASC EIF2B5

Column: tau-13-01-91-supplementary.pdf-85-ARTN
Genes (46): ABCG1 PI4KA ABCD4 ACO1 INHBB PGD SLC2A3 HLA-DMB COQ5 LRIG1 SMAD1 HYOU1 E2F2 FLNC PTPRM ALG13 DLL3 CCDC85B PGM3 ARRB1 YBX1 COQ8A IRGM GM2A PPAT CPAP DNMT3L ALDH16A1 SPPL2C ROR1 RPS16 GPRC5A VIL1 PYCR2 UGT8 DDB2 KCNH5 DDB1 CHGB GFM1 SETD1A NCF4 EPHB4 TCF7L1 MYL3 LIPE

Column: tau-13-01-91-supplementary.pdf-86-TCF7
Genes (45): RYK CGB5 PHB2 GLB1 ZBTB24 CD1D BACE2 PON3 TSEN2 NNT ALDH3A2 SEMA7A SUCLA2 PADI4 SEMA5A DCBLD2 TPSAB1 GZMA TNFSF9 DDX5 NEBL IGSF3 RPL3 CARS1 ADAR MSMO1 SIM2 FDXR IFI35 DPYSL2 SPTBN2 SIRT2 SPINT1 GJA5 MMP28 RHOC INPP5B FBXO11 MCOLN1 ARHGAP15 UACA FOXO4 TUFM EIF2B1 PTPRT

Column: tau-13-01-91-supplementary.pdf-87-DGKB
Genes (45): PRKCG FBXO32 PPL CSRP2 PNMA2 SLC16A4 IL13RA2 PEPD SPTA1 MESP2 IMMT HK1 STK4 SUV39H1 SHANK2 MYL4 PARP2 NR4A3 LIMS1 COL15A1 PTS CTAG1B SOSTDC1 TPI1 HM13 NPTX1 TUBGCP6 COG1 CDC25C TTF2 COG8 SRD5A1 SLK ATOX1 SPHK2 STX2 PARD3 AKR1C2 SF1 CRHBP NEUROG3 ATP2B3 FARS2 FDX1 DHX37

Column: tau-13-01-91-supplementary.pdf-88-LRRFIP1
Genes (44): CDK12 TAFA5 GADD45B CGAS HOXD10 GMFB BACH1 SIRPA H3-3A SYPL2 RPS11 GRIK1 MAP2K6 HPS6 TBX6 HTR2C SYVN1 ASPH DEPTOR ADAM28 FGF12 ATP13A2 HEXD IER3 RASA2 WDR1 GSDMD MYLK2 DUX4 ACMSD ENDOG AGFG1 NDUFA9 PANX1 TXNRD1 OTX2 AGMAT MVB12A CD1C CFAP410 PER3 ALOXE3 NHLRC1 DDX39B

Column: tau-13-01-91-supplementary.pdf-89-ATP2A1
Genes (42): RASSF10 SMURF2 RAP1GAP TMLHE PLXNA2 MAN2A1 ADGRD1 CLPX BTLA PGPEP1 LYST ORMDL3 GYPE DIO3 MAP4 ERO1A ABCA7 LCN1 NTN4 GMPS KIF2A CCNE1 DNAJC3 GUCY2D KPNA2 NDST1 CHRM1 RTL1 ST8SIA4 MUC20 TLR10 SCGB3A2 SSTR1 THTPA ASPN CACNB1 SCUBE1 H3C14 PIKFYVE PTPRN2 SNRPD1 PAGR1

Column: tau-13-01-91-supplementary.pdf-90-CLCN2
Genes (44): P2RX1 PLAG1 GSTM2 VTI1B SLC20A2 IFNL4 GOT1 PRMT1 MATR3 GADD45G RPL28 CTSS RNF31 TCN1 EGLN2 HUS1 VDAC3 UPK1B GDF11 BCL9 MAP2K7 GNE ANGPTL3 LNX1 ATXN3 EIF2B4 CARD8 KCNJ8 WARS1 PSMA5 LUM RRAS ARMS2 TRIL CGB3 BAZ2B SMARCA1 KAT2A UGDH CD1B KCNK4 GCSH GSTA2 GFRA2

Column: tau-13-01-91-supplementary.pdf-91-B4GALNT2
Genes (45): ATIC COPB2 DAB1 SLC4A8 PLS1 SPTBN5 GSK3A EED RPL12 TOMM40 UFSP2 ANO1 EIF5A FIS1 SAFB IDE CENPA POLR2A CNTNAP1 CCL19 PSMC6 HSD3B1 ARHGEF4 TPP1 DHRS9 WNT10A LAIR1 SLC51B PRG2 IVL KIR2DS2 TMEM176A HCN1 ANKFY1 S100A13 ECI2 BAG3 TIMP4 SS18L1 BMX SCIN ADAT3 TPR DLX4 KCNN1

Column: tau-13-01-91-supplementary.pdf-92-TOR1B
Genes (46): SUPT5H FGGY ADCY5 HELLS NHEJ1 DNAJC13 CD74 S1PR2 FPR2 NEDD9 BMP1 EEF1B2 SEMA3B ITGB8 DUOX2 NEXMIF GSTO1 RIOK2 LMCD1 NT5DC2 CYB561D2 CTNNA3 TPH2 PREP SFRP4 PDIA3 MUC3A PLSCR1 WNT8B HLA-DOB AFF2 TP53BP2 GRIN2D PCBP2 IKBKE BHMT2 GPC5 SACM1L LHCGR TSG101 EARS2 AGBL4 DMRT3 ESD UTS2R KIR3DS1

Column: tau-13-01-91-supplementary.pdf-93-IER3IP1
Genes (44): UPK1A DPM1 PAPSS2 B3GALT4 RHBDD3 H3C1 PDK4 XCL1 CCT7 PDE2A DHDDS E2F4 MGME1 NOX3 CERS2 ECEL1 APOC1 ADH7 LYVE1 ENTPD2 TOP2B TTC36 IARS1 ATL3 KIR2DS1 PIGH NDFIP1 GGACT ANKRD55 ATG13 BCAN GZF1 MAPK11 SKIL OPRL1 UGT2B17 MEOX2 PTGFR CGB7 IL38 EEF2 NEDD8 MCRS1 TRIO

Column: tau-13-01-91-supplementary.pdf-94-IL12RB2
Genes (46): GSTA4 RNF112 ILF3 DNM3 RDX ABRAXAS2 POU2F1 SCARF2 GDF9 AZGP1 CHST3 DNAH11 ANAPC2 ORC4 GATAD2B LGALS8 CD5L HGS L2HGDH RSF1 CDH3 PTGDR2 ARHGAP1 S100A11 PLXNA1 P2RY11 BMP3 RPSA SNRPE MAPKAPK3 ALOX15B HIF1AN FREM3 POC1B DBNL SCN3B NRGN EPPIN FXN FERMT2 RNASEH1 RBM5 DNAH7 NFATC4 SPRED1 EGFL7

Column: tau-13-01-91-supplementary.pdf-95-PRPS1L1
Genes (42): LPAR3 KCNN2 ASXL2 YWHAZ NLGN1 MALL OLIG1 SLC44A4 RPL6 KCNN3 MC3R RPL7 PALM USP36 PTPRS RAE1 MCM3AP WDR81 MYO1C THAP5 MCFD2 NTNG1 SULT2B1 NOG LMAN2 IL4I1 RDH12 IGFBP6 TOR2A MPG GOLGA2 MMP11 DNAJA1 CA1 CDKN2D HIP1 MBD2 RCC1 KCNA5 PICK1 KLKB1 SLC4A3

Column: tau-13-01-91-supplementary.pdf-96-B3GALT6
Genes (45): ST14 CD1E HBG1 HNRNPH2 PTF1A CHRM2 EPHA7 LMOD3 KDM3A MRAS CLEC16A KAT2B HDGF DGKZ TACR2 ROBO4 TSN SLC45A1 WDR4 CCL27 SLC39A4 MT1E GDA VPS11 DUSP2 RASGRF1 CBLIF RIF1 STT3A DBI GPC1 UBB FMO2 LHX4 FXR1 CTU1 CDX1 DPP3 TERF2 LOXL4 PIWIL1 ZNF23 BTRC IFITM3 ADRA2C

Column: tau-13-01-91-supplementary.pdf-97-TBP
Genes (46): DAAM1 VDAC2 CBX3 CCL13 MT1A RPL29 PABPN1 BAG6 PKP2 KARS1 CYFIP1 MRPL19 WDR26 CLEC3B NME2 CAMK2D MSBP1 FGR FBXL4 NOP53 GNAI2 RBL2 ZNF469 FGD4 SYN2 MANF KCNJ12 SCG2 FKBP10 BCL2L13 PNPLA2 CHKB PIK3C3 RPL23 AKR1C1 TNK1 AKR1D1 S100G GNL3 EIF4A3 SHKBP1 PGRMC1 SLC35A3 LTK NNAT SRPK1

Column: tau-13-01-91-supplementary.pdf-98-CARD10
Genes (43): AGK BNIP3L RNF168 KDM2B C2CD4A CYP3A7 HTR2B PRTFDC1 CHRNB2 SUGCT RLN2 FABP6 USF1 EFNA5 KPNB1 MMRN1 GLS2 NDUFA10 DBP CREB5 RHOH ARHGEF2 DGAT2 SMAD5 SLC1A5 MSX1 PRKRA EPPK1 TSEN54 ABCD3 NCOA1 CHRNA2 SLC30A7 CYP20A1 RAN UTP4 GJB6 DRD5 PAX3 NISCH NDUFC2 GPR31 TFG

Column: tau-13-01-91-supplementary.pdf-99-COL11A2
Genes (46): PALM2AKAP2 TRNT1 MTFP1 PPP1CB GGA3 FTCD PHLPP2 POLM SCRIB GTF3A KIR3DL3 TSPAN3 AKAP13 ERF GNRHR RNASE1 ZNF142 RANGAP1 LIG3 ATP5PO PTOV1 FGF4 CMIP PRICKLE1 FOSL1 NAV2 HSPA14 EIF4G3 SUMF1 ABCB10 IFI16 RELB CTNND2 CBLB GNPTG PPP1R13L TSPAN1 AGBL3 CCL25 ATG12 GJC1 CENPE PAEP MAP3K14 FOXA2 C1D

Column: tau-13-01-91-supplementary.pdf-100-ACBD3
Genes (41): ZNF318 ZNF385D CTNNBIP1 TMEM43 GLRX5 SERPINE2 VEGFB STK36 DYNLL1 GABPA GPR17 MTHFD1L LCP2 CCS PPIB COX10 ALG10B UCN3 DKK2 ATP5F1B THOC2 MYBPH ANP32A DCTN2 BOK CIDEB CCDC97 AGBL1 SULF1 SENP3 GBA3 CCKBR SLFN14 TTC19 KMT5C PLD5 FCER1G ERCC6L PPP2CA SLC5A5 STOML2

Column: tau-13-01-91-supplementary.pdf-101-SRP72
Genes (42): SLC5A7 FKTN HTR3B DHTKD1 SVOPL NELFCD TNR SLC16A12 RNF2 MTA1 HRK SLC4A7 MLX PAM RIN3 MAP1LC3A CHMP4B PIP5K1C LAMTOR5 MAP4K2 CYP4B1 TUBB2B KCNA3 GIGYF2 SYN1 ABCB6 CLCF1 CALM2 CGN NPY4R SPTBN4 PLK4 KCNQ4 PVR CD79B RPS13 TRMT10C PDCD6IP TUBB2A COBL HCRTR1 LMO7

Column: tau-13-01-91-supplementary.pdf-102-ELAVL4
Genes (43): IQSEC1 CCN5 RBM4 CREM RPS6KA2 TAB1 RPLP0 KIR2DL5A HNRNPL PIK3R3 CELA3B DOCK2 APCDD1 RAPGEF4 WLS FA2H SLC25A3 CCAR1 HHIP SIGIRR SYNJ1 NCAPD3 MMP20 PRKCI PSME3 SLIT1 SKP1 SLC38A2 CSGALNACT1 NRXN3 SLC9A7 AP4B1 RAB1A DPP6 NRF1 ACOD1 FABP5 SLC31A1 FOXL2 TRIM37 LTBP3 FKBP1B CHD9

Column: tau-13-01-91-supplementary.pdf-103-RPL8
Genes (43): HOPX CDCA5 RBM3 RNF13 GORASP1 SLC2A6 DNAJB1 SLC52A2 TARS1 ACKR2 KPNA1 DDX11 ABCA2 MAD2L1 GPAA1 MRPL36 CLIP1 PEG10 LALBA ADAM33 TRAPPC9 EIF2B2 LILRB1 TRAPPC11 SDC2 CHD8 ACLY KISS1 TLE3 TAC3 FAHD1 PRLR HOXB2 VGF TTC7A MIA2 ATP5PF CIT NKX6-1 TASP1 HNRNPM POLA1 ITPR2

Column: tau-13-01-91-supplementary.pdf-104-PCBP1
Genes (43): ARHGEF10 SHOX GABRA3 PTPRR C19orf33 FXYD1 ZNF780B TOX3 UPF1 GPRC6A DRD4 SFN LDB2 SLC27A1 SLC20A1 RPL9 TSHB GINS2 MATN1 NFIB KRT3 JPH1 AASS MYPN SCG5 GRIN2C SCTR C1GALT1C1 DGKK CCNG2 LGR5 FAM107B DOCK1 CBX1 GNPTAB NUDT15 KLHL40 MAP1LC3B MADCAM1 OPA3 EZH1 SULF2 PRICKLE2

Column: tau-13-01-91-supplementary.pdf-105-KMT5B
Genes (44): MFAP5 CACNA1I ADRA1B SELENOS VPS4B PSMA4 SHANK1 SIVA1 ETV4 MGAT2 NDUFA2 MYBL2 SLC7A1 ARL1 GABRB1 EIF4A1 TPD52L3 DCLK1 SENP1 NPSR1 TRDN SOX12 CNDP2 LILRB4 CSNK1D KIR2DS3 SIGLEC7 SLAMF7 PITRM1 MYL1 GULP1 NEK4 HSPA12B FOSL2 SORCS1 ATP2B2 DIAPH1 RASD1 SEPTIN4 MYH10 CSNK2A2 NDUFS5 CES2 PIAS4

Column: tau-13-01-91-supplementary.pdf-106-NOP56
Genes (43): PNPLA8 H2AZ1 ACAA2 GPR101 IL17B SDC4 MRC2 NFIC AGBL2 RACGAP1 EXOC1 SLC18A1 CLEC4E CUL5 KDELR1 RASGRP2 GOLGB1 KIF23 GNMT SNCG TNFRSF21 KLK4 GABRA2 SNAP25 EIF4G2 CDR2 NMNAT1 GSDMC FBP2 PRR7 FCRL4 MAS1 DGKH HLA-DOA HDAC11 RAD51D EIF2B3 LLGL1 CNOT1 MSMB UGT1A3 MS4A2 RORC

Column: tau-13-01-91-supplementary.pdf-107-ATP6V1A
Genes (45): AMY1A AEBP1 FAR1 MYF5 GPX7 ABHD5 MOK RNASEH2A EFS AVEN NCAPD2 ACOT7 FSTL1 TNNI1 SLCO1B3 SCAP SEMA4D AKR1C4 NDUFA8 MAP3K6 CPM PLD2 E2F7 SLC16A2 JADE1 FMR1 LGALS7 MBNL1 TRMT1 LMO4 RPS23 CHRD PACRG STEAP3 ITPK1 LY6G5B MARK2 CACNB2 TMSB10 TMPRSS13 SLAMF6 STX4 MAGT1 NPL SPON1

Column: tau-13-01-91-supplementary.pdf-108-MYO1A
Genes (43): DEGS1 GTPBP4 ACD RSPO1 FLOT1 B4GALT7 GAB2 ABT1 CHRDL1 HTR1D DOCK3 EFHC1 MTHFD2 MSRB1 AK1 EXOSC3 PTP4A2 BAG4 GPR39 SGCG SLC25A5 CD3E AGBL5 AP1M1 PRM1 CHST1 SFRP2 JPH4 JMJD6 IL13RA1 CIRBP UGT1A4 POLR2F PATJ MRGPRX1 TOP3B DRP2 PSMD2 SRGAP2 SYMPK POMGNT2 MUC2 TAB3

Column: tau-13-01-91-supplementary.pdf-109-MYSM1
Genes (46): TINAGL1 MED24 RNASEL RPS2 PTK6 HCRTR2 SPTB DDX54 ADAM9 CEBPG PLA2G5 SSBP2 EPHB1 GTF2H5 ANXA7 GTPBP1 CHST13 PDZRN3 SLC24A3 RPS9 HUWE1 RBFOX3 TPPP3 ARF3 VPS52 CAPN5 FYB1 BSX ANXA3 COX4I2 ATE1 A4GALT HSD17B1 GPR132 HNRNPC IL19 DNAJC19 REG4 SLCO3A1 PRELP CACYBP DAZAP2 PFN1 GRIN3B LBX1 FMN2

Column: tau-13-01-91-supplementary.pdf-110-RAB35
Genes (43): SPRED2 SLC8A2 SYT10 CAMK4 ARFGEF2 BCKDHA NPRL3 ACVR1B CCL8 SMAD6 PARS2 PAK3 RECQL RETREG3 BRF1 ASIC5 TRA2B MACROH2A1 DLGAP2 GPR4 MBOAT2 VPS28 PABPC1 CHMP5 MRPL28 ERC1 MYH3 CCL3L1 EMD PLS3 DLAT H2BC12L TACSTD2 GHRHR FCRL3 DEFB103B NKRF FAP COL6A5 SGMS1 FOXH1 MTDH TCP1

Column: tau-13-01-91-supplementary.pdf-111-KRT15
Genes (43): SUCNR1 SV2A DSG2 HSPE1 EXOSC10 G6PC2 GLIPR1 CCDC78 DKK3 LAT MTNAP1 SLC25A10 THAP1 DYM AJAP1 HBE1 SNIP1 NPC1L1 HEATR1 GABRB2 NMNAT3 EXOSC9 RPS3 CARD16 CYTH2 TRPV3 FZD8 NDRG2 SCN7A MT4 RPS3A AP3B2 SPAG6 CD3D PPFIA1 CCL24 CSRP1 SLC33A1 MLF2 MGA NUP188 MYBPC3 ITGA9

Column: tau-13-01-91-supplementary.pdf-112-TRIM27
Genes (45): PMEL SOX3 PLCB2 ETNK2 DOCK6 TBXT IGF2BP1 HPGD BCL2L14 NTM WASHC4 ARPC1B ITGB5 KCNE1 KALRN HOXA1 SLN ERFE MLNR NUP88 ADAM8 TPM2 CYP4F3 LILRB2 RPS6KB2 NECTIN2 UPK2 HMGB2 SLC15A4 SAR1A CTSE LMAN2L YES1 MARK3 RAB10 MPP1 SDCBP KIF1C LORICRIN RILP ICMT GAN PRPS2 SNX9 TSPAN15

Column: tau-13-01-91-supplementary.pdf-113-SIGLEC1
Genes (45): SLC32A1 WIPI2 VAV2 CHPT1 CCDC148 RPS4X POU2F3 KCNRG FTMT CEP126 DPT BMPR1B DNAJC5 HNRNPD CBR4 SYNJ2 NFU1 MYH14 INPP5J MMP19 MEP1A NDUFA12 RFC1 VAPA CHMP2B PLEKHA8 SIAH1 TSC22D1 GJC2 MTHFS HOOK1 MFAP4 HMBOX1 PLEKHG2 PNKD RNPC3 COQ4 PPP1CA PSMC1 RBP3 SMURF1 HERPUD1 CAPZB ZDHHC9 CREG1

Column: tau-13-01-91-supplementary.pdf-114-RASGRP3
Genes (40): NDUFB6 CCNI NOSTRIN YRDC NKX2-2 CD300LF SEMA6D DMTN VSX1 RAD17 MAFF SRM CKAP5 GIPR CCL15 PHRF1 MRTO4 RAD23B SFI1 DLG2 COQ3 ATXN1 UBE2E1 KIR3DL2 SMCR8 GALR2 GAK FRMD4A FOXP4 KPNA3 BRD7 DRG2 NLGN4X SYTL2 STK32B CYP4F22 TRAIP IDS ATP10A ISLR

Column: tau-13-01-91-supplementary.pdf-115-SGO1-AS1
Genes (44): NOX5 CIB1 WNT2 PLCB3 ZFAT KLF3 TNFRSF18 CUL1 TSPAN33 CITED2 CARS2 MLEC TIMM8A NPY5R ITSN1 AP1B1 CKS1B CHPF FBXO17 ATG2A GART APH1A MLKL ALDH1B1 NPEPPS KLRB1 SMARCD2 KCNJ6 FOXN2 RAP1B POLR2L CAPN7 EEF2K ARHGEF1 DLGAP1 GOSR2 EDAR EPC2 PRPH2 RABEP2 QKI IL21R ITGB7 ARHGDIB

Column: tau-13-01-91-supplementary.pdf-116-ZNF683
Genes (41): PGM1 TRIM25 DNASE2 RNF8 CSNK1A1L CLIC5 COX7B EIF4A2 G0S2 PPRC1 SLC18A3 CDK5R1 POMGNT1 SCO1 BNC1 TNRC6A PLXND1 SHARPIN MRTFB ACTR2 PRP4K ANKRD1 CREB3 UBQLN1 ATP8A1 SLC25A24 E2F3 BCAT1 EIF3C PTPRB IL24 MCEE NMD3 RAD23A ZC3H12D SSRP1 PDCD6 NKX3-1 CAMKK2 DCLK2 CCL1

Column: tau-13-01-91-supplementary.pdf-117-RPL13
Genes (44): RPA2 TRIM63 ATP1B2 KHSRP KAT8 ASCC2 ERI1 TPM1 ATP8A2 PTGDR GPI VAMP3 MGLL PDCD5 EXOC7 NEXN EOMES KIFBP ARHGEF7 SERAC1 ADAMTS7 TLN1 RAB26 BOLA3 COP1 LINGO2 PCDH15 F13B KCTD7 WDR6 FUT9 COL9A3 SORCS2 MPP2 TAAR1 NEO1 RFK PAK2 GTPBP10 TLK1 KCTD5 RAPSN NBPF15 PEAR1

Column: tau-13-01-91-supplementary.pdf-118-DSG3
Genes (43): GCM1 H3-4 C7 RPS8 USP6 KCND3 RARS2 NEFM SLC38A1 GRIN3A PDCD10 LAX1 ZDHHC17 PIGF ALG11 GPHRB KIF5B SFRP5 TNFAIP8 DLGAP3 BIN1 PLD4 TGFB1I1 SPTSSA ACTL6A ELMOD1 ADGRV1 TMPRSS11A ASIC2 COX6A1 PLXNB1 C4B_2 KATNB1 PRB1 RPL4 JAKMIP1 DEFA3 PHOX2A SMTN MAD1L1 ARHGEF16 KLRG1 COL9A1

Column: tau-13-01-91-supplementary.pdf-119-LOC117134593
Genes (45): HNRNPA3 PLN COPS3 TMEM106B LSG1 BDH1 CCT5 DYNC1I2 APLP2 TSPAN32 AMFR CDIPT UBE2K ANGPTL8 ADAM19 ZNHIT3 GRINA MYOT SLC25A12 NCOA6 PPIC ACR MYOZ3 PPM1A LDHB PDHX MRM2 KIF11 KPNA4 IGF2BP3 PDHB AKAP9 EREG ZNF202 HCLS1 ADH6 SPIB CPE RPL13A DCPS VPS51 MARVELD3 HES5 SERPINA10 OVGP1

Column: tau-13-01-91-supplementary.pdf-120-HNRNPH3
Genes (43): SLCO2B1 CASQ2 SLC44A1 FBRS ITIH5 HTR1F NMB PDCD11 ELOVL1 SRD5A2 ITM2B LHX3 ACTR3 ZDHHC8 SERPINA12 CACNA2D3 PSPN JRK DDX17 RPL36AL ATXN7 SLC8A3 GNA12 EDIL3 UHRF1 STAMBP GABRA5 ING1 COPS5 USP13 KCNAB1 FGL1 PHF1 ATP2B1 HCAR1 DDX52 TDG EIF3L GLYR1 ING5 LGALS13 EFNB1 UBIAD1

Column: tau-13-01-91-supplementary.pdf-121-YARS2
Genes (43): UBE2E3 SMG8 KERA EEF1D SPESP1 EXTL2 VPS35 CMKLR1 CLTCL1 S100A7 TRIM33 KDM4A CAPNS1 MXRA8 JCHAIN EFNA1 VSX2 DERL1 APOL2 SERTAD3 TUBA8 RAB2A TMPRSS6 CCSER1 CENPB MBD4 DEFA1 WHRN ATP2C1 HTR4 MFN1 APBA1 CCNP FAM3D CCR8 PCDH10 GLRB BCKDK OGT ANKRD50 SMPD3 RNASE2 RTRAF

Column: tau-13-01-91-supplementary.pdf-122-FUT7
Genes (42): SENP7 NFKBIB CREB3L2 TANK PCDH9 CDAN1 CINP ACVR2B KRT86 AVPR1B GSPT2 RHOF MICOS13 RFC4 TOM1L2 TRIM24 WHAMM RSL1D1 MTFR1 ME3 PRKACG ZNF597 RTKN CCRL2 SPRR2F PMPCB NACA CCDC39 CCDC144A GABARAPL2 DUOX1 COL8A2 TEC ATP1B3 WARS2 EMP3 HFE ACO2 TIGAR FDPS CYP2A13 PWP2

Column: tau-13-01-91-supplementary.pdf-123-SLC25A6
Genes (41): UBE4A OPN3 H2AC16 ACACB MESD NUMBL VASH1 MAP3K13 HACD3 TUBB1 SRP68 NACC1 CSH2 NUP54 WNT10B UQCRQ LECT2 H2AC17 FASTK SPG11 HPGDS NELL1 GPAM NSF ELK1 PTPN14 ADAM15 YWHAG FOXN1 TXLNA INA NOLC1 ATG10 MYBBP1A VPS41 INTS10 TUSC3 PHLPP1 RPL18A CDK7 ARCN1

Column: tau-13-01-91-supplementary.pdf-124-PSORS1C1
Genes (44): RHOT1 METTL23 NGLY1 PDK3 FSTL1 ZNF341 CACNA1F TENM4 SASH1 RAMP1 H1-1 LILRB3 NAV1 GSTM4 GNAI3 INTS2 CRPPA DOK7 GSTK1 ACAD8 SETD7 CSN2 NR2C2 BFAR PROK1 CIDEC PTCD3 KRT6B TXK NLRP5 STT3B TUBGCP2 UHRF2 EIF3G COL22A1 CKMT2 VARS2 KCNG1 LGR6 VTCN1 LTB4R2 SERBP1 CTC1 HDLBP

Column: tau-13-01-91-supplementary.pdf-125-TRAK1
Genes (44): CD72 HSD3B7 SNRPD3 ZBTB38 LIMK2 PPM1F HECTD2 HEPACAM2 TNPO1 TREML1 FOXQ1 LRIG3 ART1 SPAAR EIF2A OTX1 KCTD13 SPR PPIF RAB31 PIGK SPRR1A SNX27 MPZL1 MPRIP FZR1 CEP131 NIPA1 NRG4 IL31 LMX1A MAP4K1 DENND1B GAR1 NEURL4 PRKACB ZNF546 RPL21 STAU1 CAMK1 USP14 CD93 PPARGC1B PNPLA1

Column: tau-13-01-91-supplementary.pdf-126-MDN1
Genes (45): RXFP1 CCT3 RRAD CHSY3 CKAP2L OBSCN GRM2 HLA-DQB2 PTGES3 SATB1 ZMYM2 DPYSL5 PLPP1 KTN1 DSC3 CSNK1A1 EIF1AX ATL2 ITFG1 PSMD14 CLEC4G NIBAN1 COL11A1 NSMCE4A DUSP5 SGCA ARMCX1 RBFOX2 HTR3C ARC MYOF PES1 AKR1B10 PTPRF INAVA TMEM37 TRIM13 ZFP42 MAPK6 P2RX5 NDRG4 KLC1 KIN BCL7C RASSF5

Column: tau-13-01-91-supplementary.pdf-127-DCD
Genes (38): ARL15 ADARB2 UQCRC1 PKN1 BCAP31 PPP1R12A KLF14 GPHRA AP1S1 CHRNE KLF10 NCS1 AGO1 CYP7B1 SNAP23 ARHGEF3 KRT9 PA2G4 RBMS3 MYBPC1 PNN SLC7A2 PLEKHA7 GRAP2 MAL TMPRSS11D AKIP1 STK3 MYL2 METAP2 KCNIP4 TMCO6 CKAP4 EIF5 ATP5F1C SLC30A10 PSMA2 CLEC6A

Column: tau-13-01-91-supplementary.pdf-128-CRIPT
Genes (43): GRID2 LY86 IL20 SRI PPP1R1A NOL11 KRT12 HECW1 LRRC41 REG1B CLK1 MYO18B PTPN23 GPR3 SMPD4 ZNF281 ENTPD4 RPN2 H3-3B ENO3 ACOT11 ELOVL6 PPAN ELK3 DERL2 ECH1 TUT7 AIMP2 STAC2 TEX264 ASIC3 ASCL1 PRKAG3 TEAD1 SETD1B FOSB AGPAT1 CHFR MYLK3 ATP5MG XCL2 TIGD4 CHD6

Column: tau-13-01-91-supplementary.pdf-129-EEF1G
Genes (44): SRPX2 PLXDC1 COX15 IL18RAP ABITRAM PGRMC2 CD180 TPP2 ITGAD IK PERP PALS2 SLCO1C1 TUSC1 URB1 SRSF6 CEP72 UBE2D3 PRND OAS3 CA6 G3BP1 OLFML3 TMED10 TBX19 DNAJC7 VARS1 SMCHD1 SRP14 WFIKKN2 PRSS57 TRIM47 ST3GAL5 RGS19 B3GAT3 ARSH SLC2A13 CD200R1 LRRC7 ZFYVE16 GNA13 GFPT1 TMOD4 GOPC

Column: tau-13-01-91-supplementary.pdf-130-CASQ1
Genes (38): ARHGAP4 KRT6A CAPRIN1 CTPS1 ACSS2 LARP4B MAGEA4 CD3G SPON2 PTBP1 DSC1 ARHGAP9 SLC17A6 AZIN2 UCN2 FBXO3 MYRIP TMC6 SP110 RABEP1 NR2E3 FBXO7 AMD1 SESN3 NEU2 MTCH2 MED30 DOCK4 SGCE VAMP1 DDOST PTPN5 CPEB1 PATZ1 LRCH1 INTS11 PPP3CC TSSK1B

Column: tau-13-01-91-supplementary.pdf-131-OGN
Genes (43): FXR2 CACNG1 TRIT1 SLC30A5 NAE1 ECM1 NREP SSBP3 CARMIL2 ANXA4 GDI2 TBCE CARM1 EPSTI1 TLL1 PNO1 TAGLN2 SLC6A5 COLQ ZPLD1 STK33 MED23 PHPT1 RPL36A FFAR1 SLC25A46 ORC1 HOXB1 MAPK8IP3 ZNF862 ARHGEF18 P2RY6 NPRL2 EPB41L2 IL27RA ECT2 PSMC3 L3MBTL1 DAD1 RUVBL1 AUP1 MAP3K19 LIPF

Column: tau-13-01-91-supplementary.pdf-132-EIF3B
Genes (45): ATAD3A KCNB2 EBI3 SNRNP27 CHRNA9 SIRT4 VPS13D COX8A NRBF2 EFHC2 EDC4 RNF220 MLXIP UBE2G2 IPO5 PISD EPHA1 KLF9 KCND2 TMC8 GDI1 CLEC1B TSPAN9 ADAMTS10 IGLL1 RAB39B FFAR4 TGM3 PUM1 PCMT1 NTHL1 SEMA4F EIF3I UBE2A SCNM1 PCLAF PPP2R2A PF4V1 OPN4 WDR46 YBX3 PWWP2B UCMA P4HTM ZBTB7C

Column: tau-13-01-91-supplementary.pdf-133-DIS3
Genes (39): PROP1 EGFL8 QARS1 TMX1 TNRC6B NPFF ATP1A4 HDHD5 SCGN ATPSCKMT CYP2F1 MAFK LNP1 BRS3 GABRA4 CHRNB3 MYH1 BMP5 CELSR2 CALU CDK8 FAT2 SMPDL3B USP4 SARDH EEA1 LTBP2 COL27A1 DACT3 SMG1 NMT1 KRT13 INTS8 ZYX GCFC2 PARP4 GPS1 P2RY4 ELP3

Column: tau-13-01-91-supplementary.pdf-134-SLC39A14
Genes (44): KANSL3 CXCL3 TNK2 PDE6B CLEC11A SRL ATG3 MYOZ2 CRLS1 STMN2 ADTRP TMED7 TSC22D3 ACTN2 SHMT2 LOXL1 MAFG IL1RAPL1 ELOVL5 FLOT2 OPHN1 STIM2 SV2B LEO1 EIF2S2 SLC27A4 NPY1R DBT BATF SLC25A18 TRIM38 KDF1 UBTF NAGPA POU2AF1 SLU7 DMAP1 NOL6 GUK1 TENT4A RHOBTB2 PPP1R1B TIAL1 AMBRA1

Column: tau-13-01-91-supplementary.pdf-135-UPF3B
Genes (43): CCL4L1 RGS1 CGGBP1 PELI1 TRAPPC12 CTNNA2 HSPB6 TENT5C MCF2 CSH1 MSI1 TST TSLIG3A TDP1 CNNM4 BRWD3 ARID4A S100A16 HSD17B13 GRM3 LPAR2 TSBP1 EIF2S3 PRRX1 RNF103 CDK19 PIP4K2C WIPI1 LY9 CAMSAP2 GRM4 GPRC5B CNBP TRIM44 TRPV2 STAC3 UCHL5 MDH1 SIKE1 RCAN2 TTC12 MCM4 PPP1R9A

Column: tau-13-01-91-supplementary.pdf-136-ARHGAP10
Genes (41): LRRC32 AGA GAB1 POU1F1 CCL23 CAND1 CILP ADAMTS14 SEZ6L SMIM19 PCDH11X MOAP1 SERF1A PKP1 TUT4 SLC52A1 NASP PREX1 ZDHHC14 C1QTNF1 PLAAT4 OIP5 RCOR1 GLOD5 CRYGC DSG4 RBM19 PLAC1 OS9 NEU3 E2F5 KCNA4 H1-2 NAV3 F8A1 TECR COPB1 CCT4 CNTFR SNRPB2 STX5

Column: tau-13-01-91-supplementary.pdf-137-PLEKHB1
Genes (41): MBOAT7 SUMO2 ZDHHC2 BAHD1 ASCC3 HTR3E CKAP2 MAPRE1 MAT2B NMUR2 GNPAT TAF1 PRPF19 GPHA2 TMEM150C TNNI3K MYL6 OLFM4 SIAH2 LSR AQP10 LEPROT HAS1 SAGE1 IL25 LRRC37A3 MRPS7 NTSR1 TANC2 FAM111A MYDGF SUN2 CLDN11 MYL12B EP400 GRPR CALM3 RS1 RPH3A DLX1 MZF1

Column: tau-13-01-91-supplementary.pdf-138-LATS2
Genes (34): MMP26 PRSS3 MKX GADL1 SYT7 PYDC1 PIK3C2B APOO IL34 ETV2 ARHGAP29 SIRT7 EXOSC8 TMEM119 ABI3 ATP5IF1 BARX1 CCL4L2 H1-5 GIMAP5 CHTF8 TMEM126A HACD1 IDH3A LAS1L SMC4 EXOC6 TLDC2 ZNF517 DTNA SPAG17 HEXIM1 CAPN8 HCN4

Column: tau-13-01-91-supplementary.pdf-139-SNORD14E
Genes (34): PDCD4 CERS1 DNAJB2 NAA35 APLP1 UNG NSA2 CMC2 ACYP1 EPB42 EPHB3 MTF1 ACKR5 CALML3 CDK17 SYT6 SAP30BP TKFC ICA1 SRSF3 DRC4 PGAM5 MMP15 TNNC1 MYNN DNAL1 RTN4RL2 SNPH PHKA1 PLA2G3 AAMP SH3KBP1 GGA2 ATG14

Column: tau-13-01-91-supplementary.pdf-140-CDO1
Genes (39): DHX9 TBCB PTP4A1 SIK3 TMEM47 BTG3 EXOSC1 C16orf95 CELF1 HEPH MAPK13 KCTD9 DOCK9 RBFOX1 CHPF2 DCAF1 RNF41 BICD2 JKAMP PSMD3 PPP1R9B FSTL3 NECAP1 ARF5 RGS10 SARS1 CEACAM7 RPL14 CLP1 HSPA6 ENHO SPIDR ARHGEF11 GNG2 TSPYL2 TSPAN4 CUL4A TOR3A CCL28

Column: tau-13-01-91-supplementary.pdf-141-ANXA11
Genes (42): FAM135A KRT2 ARHGEF17 PGAM1 C8G H2BC15 TSKU TRPC5 PRDM8 KCP AIFM2 ZNF622 ATP6V0A1 ZP2 SEPHS2 USP15 PDE7B TPM4 BPIFB1 RALA SERPINB3 NOP58 SYT3 ZIC1 ATF1 KCNIP3 GJA3 ANAPC1 PPP2CB TDP2 HAS3 MMP25 MGAT4C ZNF536 ELOA MAB21L1 GREM2 AGR2 CKMT1B FIRRM CDC25B CCDC47

Column: tau-13-01-91-supplementary.pdf-142-CRCP
Genes (43): S100PBP LINGO1 DGKA GRK1 TCAP RPL10L RLN3 POU3F1 TNMD CLN8 SLC17A7 MYH2 PDIA6 TAF2 RRP7A ARL6IP1 GORASP2 P4HA3 CNN1 CPZ CHAC1 POLDIP2 ARPC5 TSEN15 KRT4 IRAK2 PRAP1 PTPMT1 ZDHHC21 PLOD3 RAP2C LIAS HINT1 GSTA3 CTCFL UPK3B FBXO31 FGF6 AKR1E2 SEC31A ERLIN2 PPP4C GADD45GIP1

Column: tau-13-01-91-supplementary.pdf-143-CERS6
Genes (43): NSMCE3 ATP2C2 LRRC37A INTS3 MRGPRX2 PLPP6 SIRPB1 PDIA2 KLF13 TASOR SYNM ELF2 SCG3 EXOSC2 SEC23IP EIF3E BPIFA1 PROX2 CCPG1 ALG3 MTERF1 RNF217 HRNR ELMO2 LRRC8A ADARB1 ABCF1 RADX VPS26A FCRL6 ZNF750 GRIK3 ISCA1 NAPG CAPZA1 SGCD DYRK1B RETREG2 KRT24 MUC13 SRXN1 PLAA SNX12

Column: tau-13-01-91-supplementary.pdf-144-GNA15
Genes (42): DPP8 MCRIP2 DALRD3 HERC1 CSTA ATF5 UHMK1 BORCS5 RTN4RL1 SLURP1 ESAM ANKRD12 PIGS YEATS2 KIF20A RGS16 CHCHD2 NMRAL1 CEP170 PRDM5 RCC2 IPO7 IGLL5 BPIFA2 ZWINT MFSD8 TNFSF18 SNRK MYF6 MS4A6A AKAP5 CAPZA2 TRAF4 NT5DC3 PSMC2 PSG1 CEMIP2 PPP3R1 SACK1H YIPF5 TRIM68 TMPRSS4

Column: tau-13-01-91-supplementary.pdf-145-S100P
Genes (43): HSBP1 CCT8 TTC5 IDH3B EXOSC6 COL9A2 PRM2 TERF2IP MCF2L TIMD4 ZGRF1 JSRP1 DIP2A PAMR1 SMC2 CDC34 ING2 WDR75 ARID3B TFCP2 ATP11C DNAH9 GLG1 DDX3Y CISD3 ADAD1 WDFY3 DNAAF5 TRIM65 OCIAD1 CREB3L4 PROKR1 CORO1B RAB9A SRSF5 CDIP1 GMNN ZDBF2 HSPA13 TREML2 MYT1 TMEM9 WDR82

Column: tau-13-01-91-supplementary.pdf-146-ABTB2
Genes (43): MAN1C1 ST13 GJA9 TECPR1 AMOTL2 MARK1 CDT1 NOTCH2NLC PIAS2 ORMDL1 DDT ABR PPP2R2B THSD4 DARS1 KCNK9 FAM168A SERF1B CELA1 MARS2 STEAP4 AAR2 SAP130 YIF1B DENND6A USP5 CDNF MYO1D RAB21 BTN1A1 NECTIN3 MYO10 ACAP2 HK3 ATAD1 LRRC4C JCAD ARHGEF9 FAIM2 SLC38A5 AFM GABPB1 LSS

Column: tau-13-01-91-supplementary.pdf-147-CPEB4
Genes (42): STAB1 PCTP PDAP1 HNRNPAB CKMT1A H2AZ2 SLC30A1 BAG5 LYRM4 ELP6 RANBP3 DYDC1 CCM2 DYDC2 KBTBD13 BIK RAD1 NCR3LG1 SOCS6 SIGMAR1 PLIN5 SH2D3C PMM1 CDYL FHL5 EPM2AIP1 KIAA1549 SOCS4 PCSK7 ZBTB18 TSPAN18 SLC6A9 ZNF483 CBX7 F11R GZMM RIPPLY2 TMTC2 CRIP2 NUP155 ZBP1 PRKAG1

Column: tau-13-01-91-supplementary.pdf-148-FYCO1
Genes (43): TOMM20L PYCR1 PET100 DDX27 COCH KLHL24 ZBBX CFAP74 CNKSR2 PPA1 DAGLA CEP76 SMUG1 UBE2H RTCB ATAD3B IL17C RBP2 MAP7D1 SLC38A8 APBB1IP CRIP1 TAOK2 KLHL17 EPS15L1 DDHD1 CAP1 TRMT44 MTARC1 DOCK7 TMEM192 S100A3 SULT1A4 NSUN3 CCL14 MPIG6B AMOT OTUB1 SLC43A3 NOBOX MROH7 MICU2 CENPU

Column: tau-13-01-91-supplementary.pdf-149-SRP9
Genes (44): CNNM3 C1orf141 IKZF4 TSEN34 ISM1 TMBIM4 ACTR1B ARHGEF15 SURF4 DNAJB4 ZNF362 ZC3H10 BTC LDB3 MRPS9 ZNF407 TMEM182 PKP3 TNIP2 LHX2 MED10 PDE12 OXER1 CCDC85A LILRA2 HAP1 GALNT1 ATG4B PADI2 CCL16 SBNO2 SEMA4C UBASH3A CLDN18 RIMS1 MS4A4A LMLN IGSF21 TNPO3 TEX35 CXXC1 IGFBPL1 TEKT3 VPS13C

Column: tau-13-01-91-supplementary.pdf-150-P2RY14
Genes (40): SRPK2 CHTOP CSRP3 SUGP1 HIC2 USO1 RPL17 SLC26A9 IGFLR1 LIPI HCAR2 GPM6A H1-10 TUBA4A FOXK1 ORC6 NGEF FOXD3 NCAPH CHORDC1 ANO10 CLUH CASP12 AKIRIN2 BIVM-ERCC5 PROB1 PCLO ACBD6 PRPSAP2 ERLIN1 OR10H2 MASTL SYNCRIP SIK2 PPP1R14A ELAPOR2 IL17D NHLRC2 RDH8 RRN3

Column: tau-13-01-91-supplementary.pdf-151-PLPP3
Genes (42): GBP7 XK CLDN12 DEFA4 CCDC40 LRRC15 CD99L2 NAT14 AKAP4 STRADB TRIM46 MAP4K4 ATOH7 C9orf78 TRIM9 IL22RA1 FBLN7 KMT5A OPN1SW FEM1A OR51F1 NUDT10 HBP1 UBFD1 RIOX1 PCDH17 IKZF5 DENND4B KLK2 IBA57 ACOT13 ABO PRMT2 TMEM97 ACTL8 SLC7A6OS PABPC4 JPH2 DYNLRB1 SDF2 KIF2B STX12

Column: tau-13-01-91-supplementary.pdf-152-AREL1
Genes (36): RHCG PYGO1 TAL1 GLMP PKD1L2 BAALC PKD2L1 PKDREJ SLC25A30 SYNGR1 ANGPTL7 PKD1L3 BIRC7 PKD1L1 CBFB PYGO2 CDH6 DNAJA3 PKD2L2 ARID5B LYL1 TAL2 CHIC2 DBR1 SEC23A NAPSA RLN1 SH3GL1 ZPR1 AQP6 BAIAP2L2 TBX18 MLLT10 CRB2 RAP1GDS1 PTCD2

Column: tau-13-01-91-supplementary.pdf-153-MYO1E
Genes (6): ALDH1A3 TIPARP INPP5K LHX1 POU3F3 TIMELESS
